Paper: PMC7913451
Gene lists read by software from the paper's tables and supplementary files (Rummagene). Names were converted to human gene symbols, whatever the organism studied; row order is not kept.

Column: 12911_2021_Article_1420.nxml--0_9
Caption: Figure 14 and Table **2**  Age class-specific top mutated genes: top 20 mutated genes within traditional or updated age groups from clustering within selected glioma projectsTP53PTENTTNTERTEGFRNF1PIK3R1PIK3CAMUC16RB1MUC17PCLORYR2IDH1FLGUSH2ACICPDGFRAATRXHMCN1
Genes (20): AHNAK, AHNAK2, ATRX, FLG2, H3-3A, ISM2, KMT2C, KMT2D, MKI67, MUC16, MUC17, NF1, OBSCN, PHLPP1, RAMP2, SOX1, SUSD2, SVIL, TP53, TTN

Column: 12911_2021_Article_1420.nxml--0_18
Genes (20): AHNAK, AHNAK2, ATRX, BRAF, FLG2, H3-3A, KMT2C, KMT2D, MUC16, MUC17, NF1, OBSCN, PHLPP1, RAMP2, SOX1, SUSD2, SVIL, TEX13D, TP53, TTN

Column: 12911_2021_Article_1420.nxml--0_22
Genes (20): AHNAK, AHNAK2, ATRX, BRAF, FLG2, H3-3A, IDH1, KMT2C, KMT2D, MUC16, MUC17, NF1, OBSCN, PHLPP1, RAMP2, SOX1, SUSD2, TEX13D, TP53, TTN

Column: 12911_2021_Article_1420.nxml--9_26
Genes (20): AHNAK, AHNAK2, ATRX, BRAF, CIC, CTNNB1, ERBB2, FLG2, H3-3A, IDH1, KMT2C, KMT2D, MUC16, MUC17, NF1, PIK3CA, RAMP2, TEX13D, TP53, TTN

Column: 12911_2021_Article_1420.nxml--18_70
Genes (20): ATRX, CIC, EGFR, FLG, FUBP1, IDH1, KMT2D, LRP1, MUC16, NF1, NOTCH1, PIK3CA, PIK3R1, PTEN, RB1, RYR2, SMARCA4, TERT, TP53, TTN

Column: 12911_2021_Article_1420.nxml--23_48
Genes (20): ARID1A, ATRX, BCOR, CIC, EGFR, FUBP1, IDH1, KMT2D, MUC16, NF1, NOTCH1, NOTCH2, PIK3CA, PIK3R1, PTEN, RB1, SMARCA4, TERT, TP53, TTN

Column: 12911_2021_Article_1420.nxml--26_50
Genes (20): ARID1A, ATM, ATRX, CIC, EGFR, FUBP1, IDH1, KMT2D, MUC16, NF1, NOTCH1, PIK3CA, PIK3R1, PTEN, RB1, RYR2, SMARCA4, TERT, TP53, TTN

Column: 12911_2021_Article_1420.nxml--48
Genes (20): ATRX, CIC, EGFR, FLG, IDH1, LRP2, MUC16, MUC17, NF1, PCLO, PIK3CA, PIK3R1, PKHD1, PTEN, RB1, RYR2, SPTA1, TERT, TP53, TTN

Column: 12911_2021_Article_1420.nxml--70
Genes (20): ATRX, CIC, EGFR, FLG, HMCN1, IDH1, MUC16, MUC17, NF1, PCLO, PDGFRA, PIK3CA, PIK3R1, PTEN, RB1, RYR2, TERT, TP53, TTN, USH2A
